Gene lists read by software from the paper's tables and supplementary files (Rummagene). Names were converted to human gene symbols, whatever the organism studied; row order is not kept.

Genes (5): CXCL1, PPBP, GAPDH, CCL20, CCL2
Column: mmc6.docx-0-Unnamed_0

Paper: PMC11729035
